Paper: PMC10235044
Gene lists read by software from the paper's tables and supplementary files (Rummagene). Names were converted to human gene symbols, whatever the organism studied; row order is not kept.

Column: 41598_2023_Article_36020.pdf-3-Gene_ID; 41598_2023_Article_36020.nxml--Gene_ID
Caption: to moving forward with cDNA synthesis, RNA quality and quantity was measured on a 4**2**  TaqMan assays usedASCL2LGR5MKI67OLFM4APOA4LYZREG3ASIMUC1MUC2MUC4MUC5AC
Genes (12): APOA4, ASCL2, LGR5, LYZ, MKI67, MUC1, MUC2, MUC4, MUC5AC, OLFM4, REG3A, SI
